Paper: PMC10057840
Source: Rummagene, which extracts columns of genes from supplementary tables. Genes are given as human symbols even where the study used another organism, and not in the table's order.

Column: ijms-24-05640.nxml--Antibody
Caption: were processed with a free-floating section staining protocol for immunofluorescence using unconjugated primary antibodies (**Table 3**)  Primary antibodies used for immunolabeling. Chromotek; Planegg-Martinsried, Germany. DSHB; Developmental Studies Hybridoma Bank, Iowa City, IA, USA. Promega; Madison, WI, USA. Abbreviations: I, immunofluorescence or immunohistochemistry; WB, Western blotAQP4BDNFBrdUGAPDHGDNFGFAPδ-GFAPKidins220NG2NGFRat-401 (nestin)mRFP1β–III tubulinVEGF
Genes (8): AQP4, BDNF, CSPG4, GAPDH, GDNF, GFAP, NGF, VEGFA
